Paper: PMC11408861
Gene lists read by software from the paper's tables and supplementary files (Rummagene). Names were converted to human gene symbols, whatever the organism studied; row order is not kept.

Column: mmc2.pdf-0-Unnamed_0
Genes (43): ADAT1 ADM ABCE1 ACADM ADGRL2 ABCD1 ABR ABCD3 ABHD18 ACADSB AASDH ABHD4 ABHD6 ABL2 ACOT13 ADA ACOT2 ADARB1 ACTR10 ACSS3 ACVR2A ABCC3 ADGRG6 ADRA1B ABHD2 ABI3BP AAMDC ADH5 ACIN1 ADRB2 ACAP2 ABCC10 ADAM32 AAR2 ADAM12 ABLIM1 ADI1 ADAM20 ADD3 ABCC5 ACSL5 ADAM19 ADGRG1

Column: mmc2.pdf-1-EZR
Genes (33): FAXDC2 FOXJ3 FGA FOXA3 FMO5 FASLG FCN1 FBLN2 FMR1NB FGFR1 FTSJ3 FGF1 G3BP1 FGGY FNDC1 FAM20B FGFBP3 FCER1G FABP4 FBXL22 FOSL2 FGFR2 FAIM2 FZD7 FASN FUBP1 FTL FANCB FOXQ1 FDX1 FABP2 FHIT FETUB

Column: mmc2.pdf-2-ANO4
Genes (52): ARHGAP28 AR ARFIP2 ARHGAP42 ARHGAP21 ARSI ARRB1 ARMCX3 APBB2 APBB1IP ARMC9 ARMC1 ARL6IP5 APOA1 APOL2 ARRDC4 ARHGEF3 AOX1 ARHGAP12 ARHGAP20 ARHGAP10 ARMCX5 AP1M2 ARHGEF28 AP2A2 ARHGEF26 ARHGEF9 ARAP3 AP1S3 ARRDC3 ARL15 AOPEP AQR ARHGDIB ARHGAP31 ARHGAP24 APH1B ARHGAP29 APBA2 ANXA3 ARFGEF1 ARAP2 APCS ARFGEF3 ARPC5L APPL2 ARHGAP18 ARNT ARHGAP22 AP5S1 ANPEP ARSD

Column: mmc2.pdf-2-HK2
Genes (52): HOXA11 HMOX2 HMGN4 HLTF HSDL2 HSPA2 HMGCS1 HTATIP2 ICE1 HLF HMX3 HRH1 HMMR HOXC8 HOMER1 HSPD1 HSPA4L HSPG2 HTRA2 HSPA12A HLCS HLA-DPB1 MRS2 HMGN3 ID2 HP HPS3 HLA-F HMGB1 HYLS1 IDH2 HMGA1 IAH1 HTRA1 HOXC9 HS6ST1 ICOSLG HROB HOXC5 HMGB3 HMGCR HPF1 HOXB9 IBTK IDE HPS5 HTR1D ID1 HOXC6 HNRNPH1 HPSE HOXB2

Column: mmc2.pdf-2-RNF216
Genes (45): RP9 RNF26 RPSA2 RNFT1 RRH RNF217 RPL18A RRP8 RPS3A RSL1D1 RPL37A RPL34 RPUSD3 RRP12 RTN4IP1 RPL27A RTKN2 RPGRIP1L RPS4Y1 RSRC2 RPL13 ROR2 RPL10 RPLP0 RPS6KA5 RNF6 RPS6KA2 ROCK2 RPTOR RTL3 RPUSD4 RPL37 RPL5 RNGTT RPL39L RP2 RPS6KC1 ROPN1L RPS24 RPL28 RPS4Y2 RPL14 RPS6KA3 RRAS RPP25

Column: mmc2.pdf-2-BOP1
Genes (49): CD244 CCNA1 BRIX1 CBR3 BTBD9 CCL24 CCND3 CACYBP BZW2 CCT7 CAMK2N1 CABLES1 CD36 BTBD6 CASP9 CCT3 CDA CCNE2 CD7 CCL11 CACNG7 CASP2 CASP12 C1QBP BTG2 CCT4 CD320 CARS1 BUB1B CD86 CAPG CCNH CD80 BTD CCT6B CCT2 CCL5 CCL20 CDC14A CBX3 CCNG2 CCT6A CCND2 C1QA BZW1 CCT8 CCL17 CD3G CD44

Column: mmc2.pdf-2-PRR15
Genes (48): RAN PTGR1 PSMC2 PSMG1 RCSD1 PUM3 PTK2B PTPRO RAP2A RAD54L RBP1 PZP PRR5L PSMD12 RANBP1 RAB17 RBM19 PTPRC PRRX1 RANGAP1 PTPRF RAB43 RASAL1 PSMG2 PRSS27 RBM28 PYROXD2 PRSS16 PRRC1 RASAL3 PTPRR RCC2 RANGRF PTMA RARS1 RDH14 PSAT1 PYCR2 RACK1 PSMD6 RBM8A QTRT1 PTGS2 RANBP2 PSMG3 RB1 PSMB9 RBM3

Column: mmc2.pdf-2-G6PC1A_1
Genes (37): GPR17 GALNT15 GADD45G GALE GBP6 GP2 GSTA1 GCAT GNB1 GCH1 GCKR GADD45A GKN2 GNAT1 GADD45B GREM2 GHR GLTPD2 GNL2 GNA14 GATM GAS7 GNMT GPM6A GINS3 GRB7 GMPPB GALK1 GOLT1B GIMAP4 GLI4 GSTA2 GLYCTK GMFB GLS2 GEN1 GKN1

Column: mmc2.pdf-3-ARSJ
Genes (53): ATXN2 ATL3 ATP10D ATXN2L ATRX AZIN1 ATP5MGL ATP7B ATG4C ATM ATL1 ATOSB ATXN7L1 ASRGL1 ATP7A B2M ARV1 ATP5ME ATG5 ATOSA ASAP2 ATF7IP2 ATP6AP1 ATP1B1 ASH2L ATE1 ASPM ATR ATXN1 B3GALNT1 ASF1A ARSK ASCC3 ATF4 ATXN3 ATP6AP2 ASB6 ATP2B4 ATAD2B ATG10 ATN1 ATP2B1 CSRNP1 ATG4D ASAP1 ATOH8 ATP6V0C ATG4A AURKA ATF3 B3GLCT ATP8B1 ATP6V0A4

Column: mmc2.pdf-3-IDH3G
Genes (51): IER2 IL7R IGF2BP1 IFIT3 IL1R1 IFT46 INTS10 INHBB INPP4B IL32 IFT70B IFITM10 IFFO2 IGF1R IL6 IL13RA1 IKZF2 IGFBP7 INTS9 INTS6L INTU IMMP1L IFT88 IL11 IGFBP4 IGF2BP3 INSR IFT74 IL27RA IKBKG IMPG2 IFIT5 IFIH1 IFNLR1 IFIT1 IL7 IL1B INPP5A INSIG1 IL10RB IFT81 IFT56 IL1RAP IDS INTS8 INVS IFNE IKBKB IL1A IFT80 IGFL1

Column: mmc2.pdf-3-RTTN
Genes (50): SCAI SCD S100A3 SAFB2 RUNDC1 SCFD2 SEMA3D SAT2 SAT1 SCARB1 SEMA3C SEMA3A SDHAF2 SCAPER SCYL3 SASH1 SCLY SEC14L2 RUNDC3B SEMA4D SEL1L3 SEC14L1 S1PR3 SARM1 RWDD2A SCRN3 SAMD9L SELPLG SEC22C SEMA3F SCML1 SAMD9 SELENON S100A11 SCRT1 SACM1L SATB2 SAMD12 SATB1 SCML2 SAP18 SELENOM SASS6 SAYSD1 SEC22A S100PBP SCAND3 SANBR RUFY1 RUNX2

Column: mmc2.pdf-3-CDC25B
Genes (46): CENPW CDK17 CHD3 CMPK2 CLEC7A CEP43 CLCA1 CMC2 CFHR2 CILK1 CLIC5 CDHR2 CMSS1 CDK2 CDKN1A CDHR5 CDCA8 CDK1 CDH1 CLEC1B CFI CHADL CDKN2B CHCHD6 CPAP CLRN3 CFTR CDKN2A CDIP1 CHUK CNN3 CDH5 CDK4 CNPY1 CISH CH25H CDV3 CHST4 CDC7 CINP COL16A1 COBL CLDN11 CDK2AP1 CDR2L CNNM2

Column: mmc2.pdf-3-RDH16
Genes (49): RINL RILP RPL23A RPL35 RNF19B RPL3 RNF14 RPAP3 RPL17 RHEBL1 RPL13A RELA RPGRIP1 RNMT RPA4 RPL22 RNF167 RPL21 RPL11 RPL23 RMDN2 RHOQ REC8 REG4 RPL24 RNF152 RPF2 RHBG RPL18 RPL26 RPL31 RPL29 RDH5 RPL19 RPL15 RPA3 RPL30 RIOK2 RGS14 RGS3 RNF7 RFLNB REG3A RNF31 ROS1 RPL10A RIPK3 RELB RPL22L1

Column: mmc2.pdf-3-GSTM2
Genes (31): GSTT2 HDGF GSTO2 H3C3 HIRIP3 GTSE1 GTF2F1 H2AZ2 HES6 HABP2 GSTZ1 HACD3 HAO1 GYS2 GSTT1 HK3 HMBS HMGCS2 HHIPL1 H3C1 QTMAN GSTO1 HAMP HAL HDC H1-10 HGD HGF H2BC8 HLA-DMA HERPUD1

Column: mmc2.pdf-4-HNF4A
Genes (34): IL13RA2 IFRD1 HSP90B1 HPGD IARS2 HYKK IL5 HSPB6 IL10 HS2ST1 IFITM3 IL18 HSPB8 HSD11B2 HSD3B2 HPX ILDR2 HSD17B3 HOGA1 IGF1 HSPA1A HSD17B11 IGSF11 IFI30 IGFBP3 IGFBP1 HACL2 HSPA1B IGF2BP2 HYAL2 HSD17B13 HSPB1 HSD3B7 HYI

Column: mmc2.pdf-8-CEP290
Genes (51): CHAC2 CHD7 CLK1 CEP44 CEP70 CHST11 CEP57 CLK3 CEP41 CIZ1 CHMP4C CHST3 CEP83 CHEK2 CHRM3 CLCN4 CLGN CIB2 CIART CFDP1 CHST15 CLASP1 CKS2 CLMN CHAC1 CETN2 CHD6 CHCHD1 CHD9 CLN5 CHMP6 CHST10 CFAP298 CETN3 CLMP CHORDC1 CLDN7 CFLAR CKAP5 CHRDL1 CERS4 CHST2 CLDN1 CFAP251 CLIC3 CLN8 CFAP69 CFB CISD1 CHIC2 CEPT1

Column: mmc2.pdf-8-MANEA
Genes (49): MED9 MCM9 MELK MEIS1 MEIS2 MAPK1 MAP1B MEDAG MAP3K8 MAP2K5 MAP2K7 MBOAT1 MAP2K6 MED14 MAT2A MANSC1 MED12L METTL15 MED7 MBD5 MDH1 MAP3K14 MERTK MAPRE3 MBNL2 MAP4K3 MCOLN2 MAPK8 MCTS1 MEAK7 MCL1 MATN2 MCOLN3 MAP7D3 MCTP2 MAP2 MED13L MCU MAPK14 MED11 MARK1 MAP3K21 MAP3K5 MARCHF3 MEGF6 MARCHF1 MCC MAP3K1 MED26

Column: mmc2.pdf-8-SNX25
Genes (48): SOWAHC SPTLC2 SQLE SQSTM1 SPANXA2 SPAG16 SPC24 SOX4 SORD SPG11 SPX SPTY2D1 SNX29 STAG2 SSTR1 SOS2 SSBP2 STAG1 SNX4 ST3GAL1 SRRM1 SRGAP2 SOD3 SRGAP1 SPRED2 SPRY2 SP100 SPRR1B SSBP3 SPIN4 SPMIP6 SRBD1 SSH1 SNX9 SPRYD3 SRPK2 SPIRE1 SRI SQOR SSH2 SPRY4 SPTLC3 SNX33 SPAST SSR4 SPECC1 SPCS3 SSRP1

Column: mmc2.pdf-8-GH1
Genes (44): GPX2 H2AC17 GPN1 GZF1 GLI1 H2AC13 GSTM5 GRINA GZMB GPX4 H2AX GSTM1 GLUL GK GIMAP6 GTF2H1 GNPDA1 GRWD1 GSKIP GOLGA4 GHRL GTPBP4 GUCA2B GZMA GLB1 GPT GMNN H2AC25 GPX1 GTF3A GPNMB GPCPD1 GSTA3 H2AB2 H2AJ H2AC20 GMPS GPX3 GRPEL1 GLRX3 GUCD1 H2AC15 GSPT1 GTF2H3

Column: mmc2.pdf-8-TIPIN
Genes (42): TRIP6 TUBB TRAF4 TMSB10 TRMT61A TOMM5 TMEM219 TREH TREM2 TNFSF13B TOMM6 TSEN15 TREX2 TRMT6 TMEM147 TMEM140 TMC5 TSFM TMEM263 TSPAN8 TM6SF2 TRMT1L TRADD TTC39A TMEM158 TMEM70 TP53 TRIM16 TRAFD1 TMEM119 TSPO TRA2B TWIST1 TMEM243 TSPAN1 TRMT112 TMEM252 TMED5 HPN TXN TRPM4 TTC39C

Column: mmc2.pdf-8-MT2
Genes (42): NGEF MTA1 MYO5A NIT2 NDRG2 NKX6-3 NDC1 MYH3 NEDD9 MVP NOL6 NIPSNAP1 NAA16 MYBL2 CIAO3 NNT NDUFV3 NDRG4 MTMR2 MYLK NET1 NPL MYL9 NPC2 NDUFAF4 MYO1G NAALAD2 MYL1 NDUFAF3 NR0B1 MTMR7 NAMPT MYOF NAA30 NOS2 NKRF NIM1K NAT2 NDUFS1 NR0B2 NIP7 NDUFB10

Column: mmc2.pdf-9-CLOCK
Genes (53): COL4A5 COL5A1 CPEB2 COL4A1 CPED1 CPLANE1 CPNE8 COL8A1 COASY CNKSR3 CMAS CPE COP1 COG6 CPSF3 CPA3 COTL1 COX7B CRACR2A CNKSR2 COG7 COMMD3 CNOT6L CLU CNOT11 COA3 CRADD COL5A2 CREB1 COQ5 CNOT2 CPTP COX17 CORO2B CMIP CLUH CPNE2 CLPB CLP1 COL6A1 CNTLN CLTCL1 CREBRF COQ2 COL12A1 COQ9 COA6 CMTM3 COG2 COBLL1 COL4A2 CNNM1 CREB3L1

Column: mmc2.pdf-9-METTL16
Genes (45): MGARP MKX MPDZ MID1 MEX3C MOSPD2 MICU3 MLLT11 MMP1 MITF METTL4 MPI MGAT4A METTL18 MIS18A MLKL MOAP1 MIER1 MMD MLH1 MMACHC MMP16 MKLN1 MON2 MNS1 MFGE8 MOB3B MLLT10 MGST2 MIPOL1 MOCOS MPP1 MFAP3L MMP2 MPP2 MPP4 MFN1 MOV10 MME MIEF1 MGAT5 METTL8 MKRN1 MFHAS1 METTL22

Column: mmc2.pdf-9-STAM2
Genes (49): STARD13 SVEP1 STRADB SVIL STXBP5 STK40 SYTL3 SYF2 STAU2 SYCP2 STX7 SUMO4 SVBP STAT2 STX4 STC2 SUPT3H SUCLG2 SVIP STK17A STARD9 STX17 SWT1 SYT14 SUOX STK3 SYCE2 SYNM STX12 STX5 SULF2 STRN SV2A STXBP3 STPG1 STK38 SYNC STXBP6 STRADA STK4 STX11 STK36 SYNE2 STK38L STN1 SUSD5 STK10 SYTL4 STAT1

Column: mmc2.pdf-9-H2-L
Genes (43): HMOX1 HNRNPM HDAC1 HSD17B1 HELZ2 HEPH HARS1 HEXD HPRT1 HSPE1 HSD17B10 HPDL HGFAC HCST HILPDA HGH1 HEATR1 HDAC5 HELLS HNRNPU HSPA9 HRAS HMGA2 HNRNPA3 HMGB2 H3C13 HS3ST1 H3C8 HAVCR1 HSD17B2 HNRNPA1 HADH HSPBP1 HACE1 HEXB HCK HSD17B6 HSPA5 HMGN1 H4C9 HES2 HSP90AB1 H3-3B

Column: mmc2.pdf-9-TXN2
Genes (48): VWCE YARS2 WRN UMPS VIM UTP18 XIAP YBX1 TXNRD1 YES1 YAE1 ZAP70 ZFAND5 WDR36 VPS33A VCL VSTM2L XRCC1 USP40 XDH USF1 UTP20 ZER1 WFDC2 UPB1 UQCRC2 UBA52 U2AF1 VWA5A UCK2 WFS1 ZDHHC21 VARS1 USP14 UBA5 VDAC1 USF2 USP18 UBE3D UBE2S TXNL4A WDR74 WDR18 VAV3 XPNPEP2 UBE2L6 USH1C TYMP

Column: mmc2.pdf-9-NR0B2A
Genes (43): PCLAF PAH PAFAH1B1 OLFM4 PCCB NUDCD3 NUP58 NUCKS1 PAQR9 OAT NR2F2 OTUB2 NSUN5 PBDC1 ONECUT1 PAX8 PDCD6IP NRBP2 OPN3 PAK1IP1 PDE10A OSGIN1 PCK2 NR1D1 NUBPL PAPSS2 NUP205 OTC OMG NUP43 PATJ OPLAH NRP1 NRAP PAK4 PCK1 ORC1 NTHL1 NUDT11 OGN P4HB P2RY6 PC

Column: mmc2.pdf-10-CREBZF
Genes (52): DCPS CYBA CTPS2 CTNS DAAM1 CXCL8 CUZD1 CRYBB2 CRIP2 CYB561D2 CYP2R1 CRYZL1 DCAKD DAPK1 CYP27B1 DBT DARS2 DAB2 CYRIB CYP27C1 DAPK3 CRYAB DCBLD1 DCLRE1A CXCL16 CYP1A1 CRISPLD2 CTIF CXCR4 DAP CYB5D1 CYREN DDAH1 CYFIP2 DDHD1 CYTH3 DCLK2 DCTN6 CTSS CSNK2A2 CSPG4 CTPS1 DCUN1D4 CROT CXCL1 CTDSPL CRYBG1 CUL5 DACT1 CXXC5 CYP1B1 CXCL10

Column: mmc2.pdf-10-MPP7
Genes (53): NADK2 MSH2 MRPS2 MRTFB MTM1 MTSS1 MRPL46 MX1 MSLN MSL3B MSMO1 MTFMT MTMR1 MTFP1 MTRR MRPL33 MVB12B MYO1E MRPS18B MRE11 KGD4 MSH3 MRPS11 MTX2 NAE1 MTRF1L MYEF2 MXD4 MYBL1 MTRES1 MYBBP1A NAA15 MX2 MSC MYO10 MUC1 MRPL16 MRC2 MYPN MTARC1 NAAA MYO6 MYSM1 MTMR6 MTCP1 MYO9A MRPS30 MYLIP MRPS18A MYCBP2 MTERF3 MYH10 MYO1B

Column: mmc2.pdf-10-TACO1
Genes (53): TDRD7 TACSTD2 TBL1XR1 TEFM TEAD4 TEX2 TAS2R4 TANC2 TCEAL4 TCAF2 TET2 TBC1D2 TENM2 TBC1D2B TBR1 TAOK3 TBC1D8B TASOR TCF4 TADA2A TBC1D12 TCEANC2 TCP11L1 TBX18 TEX30 TBC1D10A TES TCEAL3 TEC TBC1D9 TAF1B TFAP4 TCEAL8 TAF1D TAF6 TBC1D19 TDRD3 TBCK TFB1M TFAM TANC1 TCOF1 TERF2IP TAF4B TANGO6 TBC1D32 TCEAL1 TASP1 TDP1 TCEAL9 TARS2 TBX3 TFAP2C

Column: mmc2.pdf-10-HSPH1
Genes (48): IL2RB IMMP2L IRAK4 IFNG IER3 IRF1 ICAM1 KBTBD11 IGFLR1 ITGAE IHH JUN KALRN IPPK HYOU1 ITPA IRAK2 ITM2B IQGAP2 JMJD7 IDI1 IDO1 IL33 ISYNA1 INSL6 IPO5 ID4 INHBA IFITM1 IGSF3 IRF7 IARS1 IPO7 IL33R IL2 IFI35 INF2 IGSF23 IFITM2 JAGN1 IMPDH2 IRS1 INPP5B IFNGR2 IL4 ITGB7 HVCN1 IP6K1

Column: mmc2.pdf-10-ZFP593
Genes (38): ABCC4 ABCC8 ABCC2 ABCA2 ABCA8 ACSS2 ACMSD ACOT9 ABLIM3 ABCC6 ACSM2A ABAT ACAA1 ACAT2 ADAM11 ZWILCH ABCB11 ACSL1 ACOT1 ABCG8 ABT1 ABCF1 A2M ACSM1 ACOX1 ACSL3 AADAC ZNFX1 ACADL ACSF2 ZNHIT3 A2ML1 ACP5 AATF ADAM8 ACER1 ACSBG1 ZNHIT6

Column: mmc2.pdf-10-PDGFRL
Genes (44): POLD4 PER1 PNPLA8 PLLP POLD2 PM20D2 POLE PLA2G7 PMM1 PDK4 PLRG1 PLA1A PLPP2 PGRMC1 PEBP1 PLOD1 PDP1 PKLR PGRMC2 PGAM5 PDXK PNKP PLA2G12B PLCB3 PLCB1 PHLDA3 PLK4 PDIA2 PHF20L1 POLB PMF1 PIN1 PLK3 PFKL PLK1 PLG PIK3C2G PNPLA3 PLA2R1 PDIA4 PNLIP PDIA3 POLD1 PFN1

Column: mmc2.pdf-11-DDIT3
Genes (52): DLGAP5 DHX35 DIP2B DHX32 DIXDC1 DENND4A DHFR DENND6A DMXL2 DNAJC13 DEPTOR DLK2 DIP2A DDX10 DGKH DISP1 DENND4C DNAJB4 DMAP1 DENR DMXL1 DNA2 DIMT1 DET1 DEPDC4 DENND2D DIS3L DIO2 DNAJC14 DIAPH2 DGKI DDX60L DNAJB5 DIP2C DENND3 DLD DENND2B DGKD DLG1 DHX57 DIAPH3 DLL4 DNAJB6 DDX60 DHRS1 DKK1 DEPDC7 DDX3Y DIPK2A DNAJC15 DNAAF2 DENND2C

Column: mmc2.pdf-11-NAGK
Genes (52): NDST2 NEDD1 NAT1 NEDD4 NFX1 NLK NEK3 NFYB NFS1 NGRN NLE1 NIBAN1 NCOA2 NDRG1 NBAS NEK6 NCF2 NCOA7 NIF3L1 NFKB1 NFYA NEIL3 NFKBIB NFIL3 NCAPD3 NEGR1 NGLY1 ASPNAT NFIA NCAPH NARS2 NFIB NLRC5 NCK1 NDC80 NIPAL4 NEDD4L NAPEPLD NDUFAF1 NAT10 NCOA1 NIT1 NEK11 NBEAL1 NETO2 NF1 NDUFV2 NAPG NDUFA1 MT-ND6 NBN NEK1

Column: mmc2.pdf-11-TFCP2
Genes (51): THBD TIAM1 TINF2 TGFB2 TK2 TIA1 TMEM138 TM2D3 TMEM144 TLE4 TKFC TGFBR3 TFDP2 TMEM135 TGIF1 TLE1 TMEM101 TFPI TGFB1 TIAM2 TLCD4 THAP5 TMCC1 THRB TM2D2 TMEM154 TGFBI TM4SF1 TMA7 TLR4 TMEM117 TJP2 TLCD1 TMEM128 TGM2 TGFBR1 THYN1 THOC2 TIMP3 TMEM14A THOC1 TMEM156 TIFA TGFBR2 TMEM11 TFR2 TLX3 TLL1 TMEM131 TLR3 TIGD2

Column: mmc2.pdf-11-KCTD5
Genes (53): KPNA2 LRPPRC LOXL2 LDHA LSM14B KRT7 KRT5 KRTAP4-6 LAMA1 LRFN4 L2HGDH KHNYN KRT13 LSM7 LPAR1 KIFC1 KLF8 KIF4A KRT6A KTI12 LAS1L LMNA LPGAT1 LSS LBR LDHD LARS1 LTB4R KRT15 LAMA2 KRT8 LAMP3 KIF1B LAT LONP1 LTC4S LRRC19 LARS2 KPNB1 LHB LCK LLPH LECT2 LSM5 LIPE LCT LARP4 KRABD3 KIF23 LHCGR LOXL3 LRRC57 LMO7

Column: mmc2.pdf-11-ADAM8A
Genes (36): AMPD3 AKR1A1 AKR7A3 AGXT2 ALDOA AKR1D1 ALDOB AMY1A ALDH8A1 AGT AIF1 AIMP2 AKR1C1 AIMP1 ALDH3B1 ALAS2 ALDH1B1 ADHFE1 TXNDC12 ALLC ADH4 ALKBH1 ALDH1A1 ALDH6A1 AMDHD1 AKR1B1 ADORA2B ALAS1 ALDH2 AKAP5 ADORA3 ADGRV1 ADK ANKS4B AFG2B AFG2A

Column: mmc2.pdf-11-POLR1C
Genes (45): PPP2R1B PSAPL1 PPP1R14D PRSS3 POPDC2 PSPC1 POP7 PTGER4 PTGES3 PRSS2 PROCR PRSS1 POLR3D PTF1A PTGS1 PRDX2 PPIB PPP1R3B PRODH PSMD2 PTPRD PTGES2 PRMT1 POLR3GL PRSS22 PRC1 PPP1CA PPARA PRPH PTMS PRKAA1 PTPRK PON2 PUS3 PTGES PTPRS POU2AF1 PON3 PRTG PTRH2 PRSS35 PON1 PSME3 PSCA POR

Column: mmc2.pdf-13-EBAG9
Genes (53): EFHC1 EDEM3 EDN1 ELAC1 ELP4 EIF2S3 EHMT1 ELOVL1 EIF2AK4 EFNA1 EGFR ECI2 EEA1 EFEMP2 ELAVL2 ELF2 EEF1A1 ELOVL2 ECE1 EIF4B EFR3B EHBP1 EIPR1 ELAC2 ELF3 ELAPOR2 ECH1 EDNRB EFR3A EHHADH EFNA5 EGR1 ECM1 EFNA4 EFL1 EIF4A2 EIF1B ELOVL4 ECT2 EIF3F EEIG2 ELK1 EIF1AY ELF1 EIF4E3 EEF2K EMB EFNB2 ELL2 EGLN3 ELOF1 ELOVL7 EFHD1

Column: mmc2.pdf-15-EXOC6
Genes (51): FAM50B EXPH5 FAT1 FBN1 FAM167A FAM50A FAM120C FABP3 EYA1 FADS3 EYA4 FAR2 FAM149B1 FAN1 EXOSC2 FAP FAM177B FASTKD3 FAM177A1 EXOSC8 FANCA FBLN1 FAIM FBH1 FBXL12 FBN2 FAM3C FBXL4 FBLIM1 FADS2 FBXL2 FANCC FASTKD1 ZBED11 FBP1 FAM3A EYA2 FARS2 FADD SIRAL1 ARB2A FANCM FAT4 FAM114A1 FAM171B FAM169A FAM110B FAM76A F2RL1 FASTKD2 FAM162A

Column: mmc2.pdf-15-PGF
Genes (52): PLCE1 PIGA PHKA1 PID1 PHKG1 PLCXD1 PIK3R3 PLEKHA2 PLCD1 PIN4 PHKB PLAC8 PHF11 PIP4K2A PLEKHA5 PHIP PHF19 PHC1 PIGV PHB1 PILRA PITPNC1 PIGB PKD2 PLAGL1 PHACTR4 PIK3CB PKP2 PHACTR2 PICALM PICK1 PIGP PLEKHO1 PHLDB1 PLEKHG2 PLEK2 PIK3IP1 PLD6 PLAU PHLDA2 PLD1 PLCL2 PKN2 PLEKHG4 PIBF1 PIK3CD PIGC PIAS1 PGM2L1 PIGF PLAT PLEKHA7

Column: mmc2.pdf-15-USP12
Genes (52): VAMP8 VPS33B UTP14A VPS8 VPS13C USP9Y VWDE USP20 VCP UTP25 UTP3 VPS25 VDR VPS50 VCAN USP28 VBP1 WARS2 VPS13A WASHC4 USP13 WASHC5 VRK1 VPS36 WASF2 VDAC2 VAMP7 USP34 USP25 VPS13D USP6NL VASN USP32 WBP4 VAV2 USP9X VCPKMT UTRN UTY VEGFA USP36 WARS1 VLDLR USP24 VANGL1 VPS54 WDFY2 VPS28 UVRAG VPS13B VWA8 UTP6

Column: mmc2.pdf-15-CDK2AP2
Genes (41): CFHR1 CILP CDR2 CLPP CIAPIN1 CLEC4D CFL1 CES3 CLDN18 CIITA CIDEC CES2 CIMAP1B CETP CKAP2 CKM CENPM CEBPZ CHP1 CELA3B CHCHD3 CHGB CELA2A CHMP2B CLDN2 CLIC1 CIDEB CFAP45 CENPU CEBPB CLSPN CGREF1 CFH CHPT1 CHAF1B CEBPA CHRND CITED2 CLCA2 CFD CHAF1A

Column: mmc2.pdf-15-SMYD5
Genes (35): SPINK1 SPAM1 SNRPF SNX7 SOCS2 WHR1 SNRPA STAT5B SRXN1 SREBF1 SPTAN1 STAP2 SPG7 SRSF3 SRSF11 SNTG2 SRFBP1 SND1 SSB STX16 SUGCT SULT1C2 ST14 STAC3 SULT1A1 STARD10 SOSTDC1 SURF1 SPP1 STS SRM STEAP4 SPATS2L STRA6 STAB1

Column: mmc2.pdf-16-FBXL5
Genes (53): FIRRM FMR1 FRY FCHO2 FKRP FNBP1L FNIP2 FRYL FMN2 FGD4 FBXL7 FGF18 FGB FBXO48 FOXG1 FRRS1 FOSB FHIP1A FER FCHSD2 FNDC3A FKBP9 FHDC1 FEM1C FLNC FMNL2 FGG FGD6 FERMT1 FBXO32 FEM1A FNDC3B FLNA FLRT2 FRMD6 FMN1 FIGN FRG1 FRS2 FHOD3 FBXO22 FERMT2 FKBP10 FHL1 FOXP1 FOS FOCAD FGF12 FGF2 FNDC7 FLI1 FRMD5 FSTL3

Column: mmc2.pdf-16-PLGRKT
Genes (52): POC5 POT1 PNP PMEPA1 POP5 POSTN POC1A PODXL2 POLR1F PNPLA2 PLPP3 PNN PMS1 PPIL2 PPIF PPP1R18 PLOD3 PPDPF POLR1D PMAIP1 POLI PPP2R2B PLPP1 PPP2R3A PLXNA2 POLR3H POLE2 PMP22 PLXNA3 POLA1 POLE3 PLPP4 PLS1 PPP1R9A POLA2 PMM2 PLS3 PPFIBP1 PPP1R12A POLR3G PPP2R3C PNPT1 POLR3B PLK2 PPP1R15A POP1 PPARG PPIP5K2 PLIN2 POU5F1B PPP2CB PPME1

Column: mmc2.pdf-16-WDFY3
Genes (49): ZDHHC2 YIPF4 XRCC4 WDR7 ZFAND2A ZHX3 YTHDF1 WDR44 YTHDC1 ZFAND6 YEATS4 ZCCHC3 YARS1 YPEL3 ZFY XPO1 ZFHX4 WNT5A WWP1 WDR12 XPNPEP3 YTHDC2 XPR1 ZFYVE9 ZCCHC9 WDR17 YWHAG ZC2HC1A WDR41 ZFYVE16 ZDHHC13 WDR25 ZFP36L2 ZBTB10 WDR70 WDR4 WDR19 ZKSCAN1 YAE1 XPO6 ZDHHC16 WDHD1 ZFAT XYLB ZFYVE19 ZEB1 XYLT2 YRDC ZBTB38

Column: mmc2.pdf-16-MIR6881
Genes (40): MTF1 MRPL57 MOXD1 MSRA MT2A MT1A MRPS28 MRPS26 MRS2 MRPL53 MOGS MRPL50 MRPS27 MRO MTHFD1 MRPL21 MRTO4 MSH6 MMP9 MMP7 MORC1 MRPS10 MRI1 MRPL30 MMP10 MRPL32 MMP13 MRPS22 MRPS6 MTG1 MRPL38 MRM3 MRPL20 MPZL2 MPPE1 MRPL40 MRPS7 MRPS25 MRPL19 MRPL35

Column: mmc2.pdf-16-CMAH
Genes (45): CRYL1 CSTF3 CTRB1 CRYBA1 CPS1 COQ10A CRYBB1 CPT1A CSF2 CNTF COMT COG4 CTSL CNBP CSRP2 CTSB CPSF7 CNP CTSH CSF1R CORO1C CTNND1 CPA1 CTRC CTRL CCP110 CREB3L3 CTPS1 COL27A1 CTNNA1 CSTA COL1A2 CPQ CSK COL18A1 CS CREM COQ10B CP CPA2 CTSE CRELD2 CRYBA4 COL7A1 COX4I1

Column: mmc2.pdf-16-SURF6
Genes (45): FASTKD4 TM4SF5 CDC50B TMA16 TBXAS1 TAT TDG TEP1 SYNE1 THRSP THAP12 TAGLN TLE2 TMEM86B TASOR2 SLC9D1 TFF2 TMED6 TALDO1 TMEM163 TLR2 TACC1 TMEM109 TMEM45B TMEM51 TAX1BP3 TFCP2L1 SYBU TMEM97 TNIP1 TCN2 TMEM150A TGM1 TAGLN2 FYRD1 TMEM184C SYTL2 TMIGD1 SYNJ2BP TMF1 TM7SF2 TBC1D5 THNSL1 TMBIM1 SUV39H2

Column: mmc2.pdf-17-FUCA2
Genes (52): GALNT1 GALNT10 GDI1 G6PD G2E3 GDF9 GAL GBP1 GALNT2 GCA GBP3 GADD45A FZD1 GALC FUNDC2 GBP4 FZD6 FXN GBP2 GALNT13 GABRE GCNT2 GAB1 FZD2 GATA2 GDNF GATB GDF6 FYN GAPDH GC GALNT14 GALNT18 GALM GCNT1 GALNT3 GALNT6 GCC1 GAN GALNT5 GCLC GALNT7 FXYD5 GAA GBE1 FUT8 GASK1B DRC4 GAB3 GAB2 GAS6 G0S2

Column: mmc2.pdf-17-PPP3CC
Genes (52): PRKX PRIMPOL PRLR PPRC1 PSG2 PRKAG2 PRO2268 PRSS12 PRKAR1B PRXL2C PRMT3 PSMB8 PSMB10 PRKAR2B PRKCE PRIM1 PSG7 PRSS23 PSG1 PSIP1 PSG5 PRKAA2 PRRG1 PSME3IP1 PRICKLE2 PRPF38B PRKCSH PRPSAP2 PRPS2 PREB PRICKLE1 PRR13 PRAG1 PRR16 PTAFR PPP6R3 PRXL2A PPP4R4 PSG9 PRORP PSG6 PRELID2 PRUNE1 PRDM1 PROS1 PSG3 PRKCH PRIM2 PRUNE2 PRKD1 PPWD1 PSRC1

Column: mmc2.pdf-17-ZMAT3
Genes (52): ZNF518B ZNF300 ZNF32 ZNF217 ZNF347 ZNF442 ZNF485 ZNF14 ZNF280C ZNF512B ZNF43 ZNF528 ZNF12 ZNF37A ZMYM2 ZNF473 ZNF334 ZMIZ1 ZNF408 ZNF506 ZNF556 ZNF320 ZNF367 ZNF483 ZNF429 ZNF354A ZNF551 ZNF185 ZNF518A ZNF516 ZNF574 ZNF622 ZNF287 ZNF280D ZNF253 ZMYM4 ZNF57 ZNF160 ZNF583 ZNF280B ZNF609 ZNF616 ZNF608 ZNF428 ZMYND8 ZNF502 ZNF438 ZNF296 ZNF572 ZNF382 ZNF443 ZNF302

Column: mmc2.pdf-17-MTMR4
Genes (50): NFE2L2 MUC5AC NIFK MYH1 MXD1 NASP MVK NANOG MYOM1 MTUS1 MYL7 MYH7 NAGA NOC2L MVD NOMO1 NARS1 NOL8 NFKBIE MYH9 NME4 MYH6 NAP1L1 NOL11 NCAPG2 NUCLEOLIN NARF NIBAN2 NHERF4 NDUFS3 MUC13 NACA MTOR NHEJ1 NFKBIA NCF1 NOA1 NAA10 NHLRC1 NBL1 NAA50 NCF4 NCBP1 NLN MYL3 NME1 NKG7 MYC NHP2 MXI1

Column: mmc2.pdf-17-TNK1
Genes (40): TRIB3 TSKU TTC36 TOMM40 TPI1 TTR UBR5 TRAIP TNNC2 TRIM2 TNS2 TRPV2 TPM3 TPM2 UBD TST TPPP3 TUBB2A TTC17 UBE2E3 TUSC3 TOP1 UAP1L1 TUBA1B TXNRD2 TRIP11 TOP2B TYMS TRPV6 UBE2C TRRAP UCHL5 TRHDE TOP2A UBE2K TOR1A UBC UBE2T TUBB3 TUBB6

Column: mmc2.pdf-26-PIM1
Genes (43): BCL2 EIF4EBP1 MCL1 ATM ACLY CDK2 ATXN1 RPS6KB1 AURKB ATF1 ACACA BAX EIF2B5 BRAF EIF2S1 AKT1 PPP2CA AKT3 CAMK4 RPS6 JUN PPP2R1A IRAK1 PPM1L FURIN PIM3 PRMT1 PPP2R5C AKT2 PTGS2 ESR1 IRF3 GSK3B GRIN1 FOXO1 ELF1 MAPK1 TP53 MAP2K4 CRTC1 EIF2AK2 MAPK3 GJA1

Column: mmc2.pdf-27-IRS1
Genes (53): NCOA1 TP53 NOS3 CYLD RPS6KB1 ITPR3 FOXO3 PACS1 PLK1 PDPK1 CIP2A STAT3 JAK2 PTTG1 MDM2 SP1 ID1 CTLA4 MAP3K5 HMGB1 ATXN1 ITPR1 HSF2 INPP5D ULK1 FOXO1 GRIN1 MAP2K4 CAMK4 CDH1 MET JUN PRMT1 LILRB3 IKBKG UPF1 BCL2 MAPT CAV1 CD28 CXCR2 GNAS IKBKB GADD45A ATP1A1 RELA ADRB2 AURKB ARRB1 EIF4EBP1 ESR1 AKT1 NR1I3

Column: mmc2.pdf-28-PP2A
Genes (18): UPF1 STAT3 RAPGEF3 RBL2 STK39 RAF1 RPTOR PRKCD PPP2R1A SHC1 TP53 PTTG1 RPS6KB1 SRC RELA PTPA RAP1B RACK1

Column: mmc2.pdf-28-MAPK1
Genes (23): CDKN1A SRC JUN PIM1 RPS6KB1 BAX PDE3A RB1 TP53 PPP2R1A PAK1 UPF1 PTTG1 CRTC1 OCLN BCL2 PLK1 PTPA RAPGEF3 RELA STAT3 MET NOS3
